Paper: PMC4945631
Gene lists read by software from the paper's tables and supplementary files (Rummagene). Names were converted to human gene symbols, whatever the organism studied; row order is not kept.

Column: DataSheet1.DOCX-4-Analyte; DataSheet1.DOCX-5-Analyte; DataSheet1.DOCX-6-Analyte
Caption: Click here for additional data file
Genes (7): IL4 IL2 IL6 IL10 EGF VEGFA CCL2
